Paper: PMC6466794
Source: Rummagene, which extracts columns of genes from supplementary tables. Genes are given as human symbols even where the study used another organism, and not in the table's order.

Column: 13075_2019_1862_MOESM1_ESM.docx-0-Up-regulated_genes_2-fold
Caption: Two genes (CD74, ZNF7**1**)  Table S1. Association of gene expression profiles with vascular pathophysiology in biologic-naïve RA patients (n = 16) (study 1). (DOCX 35 kb)
Genes (60): ABCC3, ACTN1, AKT2, ARHGDIA, ATP6V0C, C3, CAPNS1, CD74, CDKN1C, CFL1, CLPTM1, CLU, CSNK1G2, EHBP1L1, EMP3, FAXDC2, FLNA, G0S2, GNAI2, HNRNPUL1, ICAM1, IL2RG, IRF5, ITGA2B, KLF13, KLF3, MAP4K2, MAZ, MGLL, MPIG6B, MYL9, MYO1G, NRGN, PER1, PFN1, PKN1, PLK3, PLXNB2, PNPLA6, POU2F2, PPP1R12C, RFLNB, RHOG, RUNX3, SERPINA1, SH3BGRL3, SPATA20, SPI1, SPTAN1, TAGLN, TCF7L2, TLE5, TMEM158, TNFAIP3, TP53I11, TRIM41, TTC38, TUBB2A, UBA1, ZNF718

Column: 13075_2019_1862_MOESM1_ESM.docx-0-Down-regulated_genes_2-fold
Caption: Two genes (CD74, ZNF7**1**)  Table S1. Association of gene expression profiles with vascular pathophysiology in biologic-naïve RA patients (n = 16) (study 1). (DOCX 35 kb)
Genes (134): ABCD3, ADM, AKAP12, ANXA3, AP5M1, APPL1, ARFIP1, ARID4B, BCLAF1, BTAF1, CASD1, CBLL1, CCDC126, CCNC, CCNG1, CCR2, CCT2, CD164, CD46, CDC50A, CEMIP2, CENPK, CHURC1, CLK4, CMPK1, CMTR2, CPOX, DCK, DEK, DENND4A, DNAAF2, DSC2, EED, EIF5, ELF1, ERBIN, ETNK1, FAR1, FBXO22, FMR1, FNDC3A, FNDC3B, FOLR3, GATM, GNPDA2, GOLPH3, GPR34, GSTM3, GYG1, HACD2, HDC, HNRNPU, HP, HSDL1, IFI44, IFI44L, IFIT1, IFIT2, IFNGR1, KATNBL1, LEPROTL1, LILRA5, LRRN3, MAT2A, MAT2B, MBNL1, MIER3, MORC3, MS4A1, NABP1, NEDD1, NFIL3, NMD3, NOC3L, NUP43, OSTM1, PAPOLA, PEX3, PID1, PJA2, PKIB, PLSCR1, PLXNC1, PNRC2, PPM1B, PPM1K, PPP1CB, PPT1, PSAT1, RB1, RCBTB2, RNF141, RNFT1, RSAD2, RTKN2, SACM1L, SEC23A, SERP1, SGPP1, SH2D1A, SLC25A46, SMAD4, SNX10, SP3, SPTLC1, SRSF1, SS18, STK26, STX12, SUB1, SUZ12, TCEA1, TCN1, TENT2, TLR10, TM9SF3, TMED2, TMEM267, TMX1, TRA2A, TRIM23, UFM1, VCPKMT, VNN1, VNN2, WASHC4, ZBED8L, ZBTB11, ZMPSTE24, ZNF140, ZNF189, ZNF420, ZNF655, ZNF681

Column: 13075_2019_1862_MOESM2_ESM.docx-0-Up-regulated_genes_2-fold
Caption: First, baseline gene expression was associated with cR vs cNR status after 1**2**  Table S2. Association of gene expression profiles with clinical and vascular responses upon anti-TNF therapy in RA patients (n = 19) (study 2). (DOCX 22 kb)
Genes (20): APOBEC3B, CD74, CD79A, CST3, FCRL5, HLA-DPB1, IFI44, IFITM3, IFNG, JCHAIN, JUN, MZB1, NEFL, PLSCR1, POU2AF1, SCN3A, TMEM176A, TMEM176B, TNFRSF17, VPREB3

Column: 13075_2019_1862_MOESM2_ESM.docx-0-Down-regulated_genes_2-fold
Genes (17): AKAP12, CXCL5, FKBP5, GNB4, GUCY1A1, GYPB, HBQ1, HLA-C, ITGB3, JUN, MMD, NEFL, NRG1, PRRC2C, RHOBTB1, SESN3, TRPT1
